Paper: PMC5655771
Source: Rummagene, which extracts columns of genes from supplementary tables. Genes are given as human symbols even where the study used another organism, and not in the table's order.

Column: HUMU-38-600.nxml--Unnamed_0
Caption: validity for a set of gene–disease relationships from the ClinGen Website as of October 20**1**  Clinical Validity Scores for a Set of Gene–Disease RelationshipsHGNC gene symbolAKAP9ARSDATF6C1QBCD3ECHD1LCOL2A1DICER1FGFR3NGLY1NHP2PALB2PMS2PSD3RAD51CRPS10RPS24SCN4BSKISMAD3SOS2WRAP53
Genes (22): AKAP9, ARSD, ATF6, C1QB, CD3E, CHD1L, COL2A1, DICER1, FGFR3, NGLY1, NHP2, PALB2, PMS2, PSD3, RAD51C, RPS10, RPS24, SCN4B, SKI, SMAD3, SOS2, WRAP53
